Paper: PMC7710413
Gene lists read by software from the paper's tables and supplementary files (Rummagene). Names were converted to human gene symbols, whatever the organism studied; row order is not kept.

Column: BMRI2020-5217405.nxml--Gene_names
Caption: 61 and a BC range of 0–113.2, the first 32 proteins are shown in **Table 4**  Topological analysis results by degree—the first 32 proteinsNTRK1EGFRFN1UBCPPARGESR1HSP90AA1VCPYWHAZMYCHSPA5NPM1HSP90AB1COPS5EP300SRCARBRCA1MDM2AKT1CTNNB1HSPA4EEF1A1SMAD2RELANFKB1TUBBIKBKGHNRNPA1PRKDCABL1STUB1
Genes (32): EGFR, VCP, CTNNB1, NPM1, EEF1A1, HSPA5, UBC, SRC, AR, YWHAZ, TUBB, RELA, PRKDC, HSP90AA1, HNRNPA1, IKBKG, STUB1, ESR1, FN1, BRCA1, MDM2, EP300, COPS5, SMAD2, ABL1, PPARG, NFKB1, HSP90AB1, AKT1, HSPA4, NTRK1, MYC

Column: BMRI2020-5217405.nxml--Intersection_gene
Genes (23): IL1B, ABCG2, COL3A1, PPARG, DUOX2, GJA1, MAOA, SPP1, HMOX1, SLPI, CXCL10, ABAT, NOS2, COL1A1, CAV1, CXCL11, F3, PCOLCE, ADH1C, MMP1, MMP3, MMP9, PLAU
